Gene lists read by software from the paper's tables and supplementary files (Rummagene). Names were converted to human gene symbols, whatever the organism studied; row order is not kept.

Genes (36): FOXM1, HLA-DRA, PYCARD, MMP9, CBX4, ZHX3, C6orf136, PRDX1, GAPT, H3C14, FN1, MMP11, EPCAM, H2AC14, H3C15, EPPK1, SPOCK2, SLC49A4, KRT19, HYPK, RRM2, SLC25A39, TESMIN, UNC5B, CFL1, H3C11, ABRACL, H2BC15, PRSS8, MFAP2, H2AC11, EVPL, ATP6V0B, SERHL2, CA12, COX6C
Column: MCO2-4-e433-s001.docx-1-Table_S4_List_of_cancer-specific_sEV_mRNAs_identified_by_comparison_between_groups
Caption: basic information of the samples used for successful sEV extraction is listed in Table **S1**  Supporting Information  Click here for additional data file

Genes (2489): POLR2J2, PAM16, IFT88, ODR4, PHLDA1, GNPAT, GUCY1A2, ASXL1, MATR3, GRHL1, EIF2B5, MAP4K3, ASPM, IFIT5, CAMSAP3, RBM15, ZFP82, OXNAD1, ECT2, ZNF26, HDAC5, TRAF7, GABRD, FAM174B, DNAJC2, CEMIP2, GSTM4, PSMD14, SPAG1, RNF138, SMAD7, SRPX2, PGM2L1, NLRX1, RAC1, KIF3A, PRELID1, F8A3, MT1X, OR2M3, USP17L17, WIZ, ZNF799, TSNARE1, FAM199X, ZFYVE21, RASSF5, MON2, IMMT, SMIM35, MS4A7, SPATS2L, NFIL3, PSMA1, TNNT2, SIDT1, SH3BGRL3, NUDCD2, EHMT2, PHF19, ETFRF1, BIK, NUTF2, AHDC1, BCAP31, E2F3, PTPRE, METTL18, PFDN1, TAF12, INIP, COL8A1, HNF4A, LCA5, COBLL1, EIF2D, ENPP1, COPS9, ZC3H10, PSG1, VPS35L, TRPA1, MDM2, LRRC10B, MAPKAPK5, DOP1B, DTYMK, ARPC1A, ITGA1, GZMM, SMIM13, SIPA1L2, LYSMD2, AP1AR, IGSF9B, FOXJ2, HLA-DOA, SELENBP1, NFKBIZ, LRRC26, LARS1, RAB10, ZNF367, ACTN3, CCL5, KIF9, NOCT, ANKRD34A, DEDD, BANF1, TOMM40L, JADE2, SLC41A3, KLHL3, KMT5C, SLC3A2, MEIS1, ANKRD66, EXOC5, ASB13, FMO1, FTL, HABP4, ABHD17B, STN1, ANKRD36, TMEM107, LHPP, MFAP3L, WDR83, PXN, PTGIS, DACT2, ABCC11, SNED1, ATP2A3, GPSM3, SMIM19, TUBGCP4, RUSC1, FSAF1, WDR76, PEX5, PRRC1, ZNF830, TMEM106C, PLRG1, CCT5, TNNI2, NOTCH2NLB, TMEM163, STAMBP, LIG4, MRPS6, ISG15, MOV10L1, ABCF3, LBX2, OVCA2, TIPARP, TACC1, EXOSC10, FBXL16, CTTNBP2NL, S100A11, C14orf93, PRDX1, BPGM, TRAPPC2B, TSEN15, CMSS1, RBM8A, VTI1A, OSBPL2, TMEM47, PRLR, LCMT2, CAV1, XPR1, SLC12A8, BACC1, PPP1CA, DNAI4, SRD5A3, HSDL1, ORC4, DHFR, ABRACL, FAM219A, UNC119, MPC2, C1orf216, ZSCAN32, ATP13A5, LGALS9, CSNK2A1, OR2M4, NEK4, UNC5B, CD84, HMGXB3, POLR1C, DIDO1, EEF2KMT, GAGE12G, NIPSNAP3A, MISP, PFN2, LACC1, ATP6V0B, OR10A2, RIF1, ZNF268, EXOC3, SMARCD1, XCL2, COPZ1, ZRANB3, CYP21A2, MKNK1, SERF1A, VSTM4, GMEB1, TLCD2, RALGPS1, ARSA, TOP2A, PRDM1, EIF4EBP1, NFATC1, RGMA, ANAPC16, UBR1, EOLA1, SLC25A13, USP27X, CHAT, PFKFB2, PIGK, FBXO34, OR51T1, SMARCA1, SCNM1, R3HDM1, IDO1, GFOD1, GPATCH8, LRRN2, VAMP5, ILDR1, CHTOP, PRPF40A, NOVA1, POLR2D, RIPK1, EMSY, OR51S1, NDUFA10, SMS, ATG7, VWF, ARHGAP26, ZNRF1, HCK, PNLIPRP1, SRCIN1, ATP1B3, FBXO6, BIRC3, SHMT2, LCP1, TRANK1, H2AC16, GTF2H5, FANCI, KLHL21, MTSS1, DPP7, NPIPB5, ZNF654, GCKR, UFSP2, SYNRG, SLC25A39, GK, KIFBP, SPTY2D1, PIBF1, PTP4A1, NLRC4, IFI30, ERBB2, IRF1, ZCCHC2, UCK1, DKC1, FAM78A, SPRY4, IFT22, ARHGAP35, S100A7A, CD44, ZBTB18, ZNF22, SNAPC1, CDKAL1, MYLIP, PLPBP, PITPNM3, MAT2B, TSPAN1, ASNSD1, SAMHD1, TCAF2, NMNAT1, TPD52, SIKE1, PLAAT1, GANAB, COX14, PTBP1, TOB2, DCLRE1C, PUF60, INTU, FGFRL1, NOL9, COX6B1, OBSL1, TMC4, RPS10-NUDT3, TBCA, SH2B3, RNF44, ZNF496, MRPL19, TSTD2, PKHD1, CHST14, TMEM131, GNMT, HNRNPUL1, FRMD8, COXFA4, MYOG, CUL7, RREB1, C11orf98, GPR160, CD96, ATP5PB, FUBP3, TIPE1, BTF3L4, CIAO2A, PYGL, TCP11L1, RNF181, MLLT10, DOCK4, CLDN12, KDM3A, PPHLN1, GARS1, ZNF789, GMPPB, TAX1BP1, KDELR3, PELI1, DTX3, HDAC7, MAF, TOR3A, ADAP1, BAK1, DNAJC17, TIMELESS, PPP2R5E, SNX4, THAP4, POC1B, UMPS, SPAG11A, PDCD2, PROB1, ACSL3, ZNF570, CSNK2B, VPS37B, TCHH, CFAP251, TUBB6, C10orf88, GGA1, NDUFB2, DPM2, METTL23, UQCC3, PPP1R2B, RASEF, NXF1, SMAD9, PRTFDC1, MRPS25, FAAP20, CLEC16A, PHKB, CSPG5, GAB2, PSMD13, PTGR1, ELAPOR2, YIF1B, TAF9B, TMEM179B, UVRAG, ZNF555, KCNK12, IFI27, MYO9A, HSD17B12, ATXN7L3B, NXT2, BMF, FAM167A, CFAP119, LZTS2, NOXA1, XAF1, DDX54, NEU3, ADAMTSL1, OR4K2, FXYD5, SACM1L, TTBK2, CHD1L, PPP2R2B, RCC1L, SLF2, CST4, SFT2D1, SAR1A, LRRC8D, CLDN4, STX2, KALRN, TAF11L10, GDE1, TFAM, CGNL1, SNCA, EML4, PARP2, POLR2J, CKAP2L, LRSAM1, MAL2, IFIT3, NDUFA8, MIB1, TMEM106B, IQANK1, PLEKHF1, THEMIS2, MARCHF8, PSMD6, CCDC88A, CLIP2, BAZ2A, ERBB4, ST6GALNAC2, DACH1, CRKL, FSBP, CD2BP2, CPEB3, SNAP47, SCN7A, CHD6, ANKRD13C, KNDC1, TAF1, DZIP1, TBK1, CFAP184, H2AC14, MOCS2, LARS2, HOGA1, ETFA, ABAT, KLHDC7B, SERPINE1, CYP4Z1, RUNX3, KLHDC7A, TMEM119, SNX33, MRPL41, CD320, ROBO4, AGGF1, CCNB1IP1, CLDN5, NAGK, HBA2, HEBP2, TRPT1, PSTPIP1, POLR2J3, USP42, FBXL4, HMGA1, ABCA10, IRF8, TBCE, MICOS10, PLCG1, SLC27A1, ZNF626, FAM20B, DNASE2, DUSP14, NAA38, MAGEE1, SELPLG, TTC14, ID2, FKBP5, PPIAL4G, TPST1, OSGIN2, PROCR, DENND1B, SNTA1, HLA-DQB2, MGAT4A, CUL2, SEC24C, SP1, C16orf90, PKDREJ, ZNF296, CPSF6, DCUN1D5, PCBP4, MRPS22, PCID2, MXD1, VASH1, SAFB, TNNT1, DNAJC9, CAPN13, KLHDC1, NFASC, SELENOH, CACNA1A, RBMXL3, EZH2, ZBTB33, SNAPC5, UHMK1, UST, AKR1C2, TBX2, RNASET2, CEP57L1, YME1L1, MRPL32, SETD6, PNMA3, PATJ, BRCA2, F8A1, SUMO3, COX15, ZNF365, HSPA1A, PLEKHH3, STK11, TUBA1C, PYGO2, DOCK8, TET2, TDRD7, DNAJC3, NAIP, COMMD5, CERKL, CBX6, FRZB, TFAP2B, ADAMTSL2, SERTAD3, CNNM3, PCDHGB5, ATP8A1, CSF1, CTSC, KRTAP10-9, RP1, CYCS, CYSLTR1, ALG10B, GSAP, DAG1, FCGBP, GATA2, GARRE1, STOML1, ESAM, NTAQ1, DDX23, KCNC4, STAP2, PDCD6IP, EXOC2, SMYD5, ANKRD44, MEF2C, RAC2, MOCOS, KRTAP5-6, CREM, CDSN, PORCN, SLC7A7, ATAD3B, MYEF2, JRK, TBC1D13, ZNF347, HAVCR2, MCPH1, OR4K5, DGCR8, PLCD1, NRIP1, MAP3K9, EXOC1, OAZ3, C5orf15, ZNF562, ATP11B, FKBP1A, NMNAT3, ZNF25, COQ2, C6orf120, RGS9BP, NUDT21, NPRL3, PLEKHA2, WDR55, ANP32A, PCNA, SERF1B, MAOB, FBXO33, SPACA9, SLC16A1, MGST3, CPT2, IL17D, MLX, EVC, NLGN2, DHFR2, INO80D, ATP5MC3, CKAP2, ZDHHC15, ZNF557, ASIC3, NBPF12, CDC73, SOD2, SULT1E1, PALM, FSTL3, RDH11, TMEM147, ADSL, LCTL, ZNF7, ANKRD36B, ARL4C, GPR25, ATP8B4, BUD23, LNPEP, TSC22D1, PPP1R3C, REXO4, SRGAP2C, TUBB4A, IFT172, EXOSC3, SUMF1, ZNF841, PLA2G5, SLBP, TPBG, GNB4, SGMS1, PDE4D, ADA2, PSMB1, OR5M3, OR8I2, BRAF, RGS5, ABI3, PDS5A, TBXAS1, NEK1, MRPL37, ATXN7, ATF7IP2, MYO1D, C2orf72, LGMN, CMTR2, BCOR, PRDM8, PPA1, ABHD5, NFKBIL1, MYL5, PGBD4, PLEKHG2, POMT2, NSMCE2, GAGE12C, TMEM14B, TP53RK, NCK2, SEC22A, TSPAN17, TMEM67, BBS5, DCC, ZNRD2, JUN, PISD, EPB41L4B, TAF7, FH, IQGAP2, GPR141, CRYBG3, ELAVL1, EML3, CA8, IZUMO1R, TBC1D19, RPL41, NIPAL1, TPK1, PRKAR2B, SLC35F6, HEBP1, TSPAN18, BCL7B, IFT27, IRX4, TAF1L, NF2, GBP1, OCEL1, GOSR1, GRIN2B, METTL14, ZNF527, RNF216, RASSF7, NAP1L3, MARCHF2, MTA3, FBXW5, SCD, PSMG1, LIN7A, PDGFC, UTP15, GYG1, MORN4, RBM6, MRPL35, CAPS, GTF2E2, IDE, CCDC18, PWP1, PRPF38A, SNX27, PDCD5, HAUS8, TINF2, MED30, TMEM52, CSF2RA, CUL4A, SERGEF, THOC7, RCHY1, NOD1, TRIM28, TBC1D5, TAF11L14, CMC2, TPI1, DHX57, SAMD12, TBXA2R, NFKB1, BAG2, RHBG, TGFBI, IFITM10, COX5A, HIC2, ADPRS, RICTOR, OBSCN, MYH15, CCNF, ANKRD26, HNMT, RAP1GAP2, EIF4A1, CD38, BBC3, GATAD1, WARS1, CPEB1, EFCAB11, SERPINA3, PARP1, BTBD3, ITPR1, RHBDD1, LPGAT1, TMED8, PRPS2, DISP1, DNAJC24, NKIRAS2, MFGE8, NUS1, BICD1, GNS, PAGE4, ISL2, RHOD, SLC39A11, RGMB, A1BG, BEGAIN, FANCD2, ERMARD, STK24, PRSS3, ABI1, SLC44A4, INF2, DGKH, WFDC2, SERTAD1, RND1, IL7R, ANXA4, RAD9B, MBD6, NCKAP1, FITM1, NCOA6, PTS, WDFY2, RNASEK, APOL6, NANS, SLC16A2, TOX2, CPNE8, EHD1, AMER2, MINDY3, DNAJA3, GABARAPL1, ADGRF5, SOCS3, PRAMEF5, RBM28, C18orf32, HLA-DPB1, SCAMP2, SKAP1, CAB39L, ADAMTS4, DMXL2, PIP4K2C, PIGR, IDH3A, OLFML1, PDE1A, HSPB1, LRCH4, MTHFSD, GPR135, RNF208, HEXA, MPPE1, GAGE12D, SLC30A9, CDK9, SPG7, FKBP7, HYPK, STK17B, CYB561A3, ZNF470, UBE2R2, NTPCR, SIX1, PIERCE2, AMMECR1L, DHTKD1, NR3C1, DGKI, MXD4, TMEM68, ACOT9, IL3RA, PLCL1, COPS7B, ADCY5, PSMC4, SPECC1, AGTR1, DNAJC19, CORO2A, TSPYL2, GLRX, ALPL, CRYBG1, CDC37L1, GBP2, SOX3, DDX1, SIPA1L1, IMPDH1, FAM193A, DNHD1, G0S2, CBL, XPO1, TAP1, CFAP157, POTEH, ACOT11, TFIP11, CFAP92, TRMT11, GPR183, TRIM6-TRIM34, CCDC78, ZBTB35, MYO5B, ZMAT5, TARM1, CLMN, ATP6V1G1, MCRIP2, PARP9, GLMP, PASD1, PCDHB6, HLA-DRA, WNT2, DR1, CLK3, PSENEN, ERVFRD-1, GPR152, RAF1, OTULIN, ANP32E, NOL3, CCNH, VASN, RBM12, CYC1, FN3KRP, LYZ, MED24, GREM1, ERP29, PSPC1, INHBE, GPR52, RPL22L1, ZNF579, PDHX, CSNK1D, YDJC, SRRM3, SEC22B, ARMC1, PCDHGA9, MSR1, MPV17L, ASF1A, MRPL36, RABEPK, GZMA, RMP64, CTSA, EIF1B, PANK3, CTNNAL1, TCN2, DDX50, PARVG, ZNF219, BSPRY, TAB3, ZNF576, KLF8, IQSEC2, SF3B6, H2AC13, SSBP1, BMERB1, FLG, RTL1, RNMT, SRP14, HMGN3, STK35, TULP2, NUP50, FARSA, SNRPF, AOC3, RAPGEF2, CD109, ZBTB6, RIMBP3, SOX30, GSTO1, GRB2, RNF187, DMC1, RASGEF1B, UBQLN4, TBC1D20, CRLS1, AEN, OR4K3, SMG6, PLAA, CNIH1, NAT14, CDK7, LMBR1L, B3GNT2, GAGE12H, PYCARD, GARIN5B, DCAF8L2, THAP11, HOXB7, TMPRSS3, ESCO1, MARS1, NRF1, PCDHB1, CGRRF1, FNDC10, LPIN3, PLEKHO1, ADIPOR1, SHC3, HOXC9, ATP6V1A, SOCS6, AP1S1, MRPL39, GRAMD1A, EXOC4, APOL2, LDHB, NOX4, RIOK1, TMEM121, TEAD2, FBLN7, UQCC4, USP38, ZSCAN30, METTL16, MAPRE3, ATG12, CLN5, OR52I2, MANBA, SEC23B, PBXIP1, CHMP1B, EFR3A, COPB2, EDRF1, WIPI2, ZDHHC16, PARD3, NKD1, IL20RA, KDM6B, LMBRD1, ABCC1, S100A9, SF3B5, BET1, FABP5, SLC26A6, C6orf62, WFIKKN1, CAAP1, RABL2A, ZNF786, CERS1, SLC25A37, PCSK7, CDKN1A, APOE, TYMS, ITGB6, NUP214, SLC37A3, CLSPN, RGL1, MLNR, KIF2A, PPP1R21, TDG, CUTA, MON1B, MDGA1, GSTM3, ZBTB2, NUF2, PPP2R5B, THAP3, UNKL, RNF39, BLOC1S6, CXCL9, L3MBTL1, SH3RF1, ZNF117, HMGB3, ACVR2B, GALNT6, CCDC102B, SHROOM4, CSRNP2, TMEM150C, C6orf136, TMEM138, GPR42, NMI, KATNIP, MEOX2, SLC44A1, S100A1, MED4, SRGAP1, SEPTIN3, CDC42BPG, NCEH1, HDAC11, P2RY2, SLC39A10, NUDT16L1, HSPA8, FRAT2, BCKDK, NUP160, IFT80, AGFG1, PPP1R2, GIMAP2, TTBK1, RNF227, DHDDS, ATP5F1E, NDUFAF6, SLC13A4, ANAPC11, GPN1, PIM2, TTLL12, CCAR1, BLVRA, SNUPN, TNFRSF11B, RAB3D, SUGT1, ZWILCH, TSPAN7, YPEL3, FOXA2, RDX, BICRAL, GSK3A, CHGB, GALNT1, PAFAH2, MAGEH1, C14orf132, PARP6, DHRS4, SUCLG1, DYNLL1, APH1A, SPAG7, RNF149, LGI2, CAMKK2, DOP1A, ZNG1F, NDE1, ELOA, LMNB1, ZNF91, PDCD6, TSNAX, C2orf42, ADAM29, ZNF480, ATP5F1D, BCR, RORA, SLC2A12, E2F2, KGD4, ARID4A, WDR87, BCL3, H2BC11, SUPV3L1, CUX1, MRPS16, SVOP, COQ8A, STK17A, TANGO6, CWF19L2, CDK2AP2, GBX1, CEP95, MIEF1, DDX55, C1QC, PRMT5, SACK1A, ZNF689, SRARP, MSC, MUC6, PHLDA2, PLA1A, KIF3C, CDK13, GCSH, DPP3, NHSL2, CHMP3, ADARB2, EFHD2, SPAG16, UBE2G1, MAPK8IP3, ASCC1, HSPA4L, CEBPB, LAMP3, GTF2H2, SLC25A11, TST, C11orf96, NHP2, NEK11, TRPM4, MTHFR, ABCC4, BPNT2, KCNMA1, LDAF1, DMRT1, LRRTM3, CKS1B, NBPF14, MTMR10, FABP4, PSMD5, ZNF436, COBL, SPOPL, GABBR1, GOLGA8O, ACKR1, SRP54, SULT1A1, ZZZ3, EAF2, EGFL7, NANP, RANBP9, CRAT, CA2, GTF3C2, UEVLD, GINS4, AIMP1, GCA, MRPS33, DNASE1, SCN4A, RBMXL1, YWHAZ, TBCD, DEF6, WDR26, SCUBE1, CHUK, PRR14, CRAMP1, SHANK1, IPO9, ZNF630, SSTR5, AMIGO3, C11orf24, PPP6C, DIP2C, ALDH1L1, PDHB, RIN2, KBTBD4, PFDN4, PKN1, MMD, ZBTB40, TTC1, RRP12, CARM1, CTAGE9, CHM, COG7, USP46, SHKBP1, HMGCS1, ANKRD13A, GIPC2, APOBEC3C, TENT5B, SLC25A19, VPS36, KLHL4, SLC7A6OS, TMEM14A, PCK2, USF2, P2RX7, ERVK3-1, SATB1, UNC13A, NEDD4, RABL2B, CTXN1, GOLGA8N, ATL2, BMPR1A, MOB3C, S100A8, ZMPSTE24, PPARGC1B, CKAP5, MAP3K5, NDUFA1, UQCRH, CIP2A, SDSL, MACIR, TMEM62, F2R, LSM5, SLC2A10, GPM6B, AKAP10, CAMK2N1, RHOH, FOXI1, IRF2, INTS10, DIAPH1, PIAS1, G3BP2, APOBEC3G, SREBF2, SUPT5H, WDR7, COA5, TIMM13, PCDHB15, PRAF2, LRRC23, CYB5A, KCTD7, DNAAF2, DIS3, MIS18A, NACC1, ETAA1, RASD1, SEL1L3, H3C2, SLC8A1, ERCC3, TOPBP1, RAP1GDS1, BCL2L11, CYP2S1, GBP5, MUC1, SMC5, TGS1, PITX2, APOL3, LNPK, CRYL1, RSRC1, KRTAP10-8, JAK2, ZNF777, TMEM183A, CEP128, FBXO7, EIF2S3B, MT2A, SPDYE5, ATP6V0E1, VILL, ATP13A3, H2AC15, KANK4, KIF11, CYP4F22, CC2D2A, SRGN, TRMT6, FAM181B, ZMIZ1, WWC3, AP3B2, RFWD3, MSI2, DLAT, MRPL16, P2RX4, SAMTOR, NAE1, FBXL13, AKR1B1, STRADA, TP53INP2, SAMD9, OAS2, OR52K1, GTF2H1, POLD2, PI4K2A, BCL2, LTBP1, ADRA2C, VMA22, PDCD2L, CASP3, AIF1, TRIM4, PNPO, ASCC3, SKA3, STX17, EFNB2, TTF1, KLF4, RAB11FIP5, CASP1, ONECUT3, ZNF274, TAF6L, TMEM165, MT1E, UCP2, VGF, XYLT1, AZI2, REPIN1, FOXD4L1, ISY1-RAB43, RABL3, PCDH18, GLO1, PNPLA6, ST6GAL1, TMEM254, SH3BGRL, IFT20, RANBP10, GTF2A2, SFXN5, POLR3GL, TMUB1, DMBT1, HLA-DMA, CINP, FLRT2, NUDT15, VPS26C, MMACHC, STMN1, PSME4, PGGHG, PTCD1, SNX13, PCDHGA2, CADM2, PIGT, TAT, CFAP97, ACVR1C, PARP8, PPTC7, USP32, NUB1, AJM1, GYPC, BAALC, GEMIN4, CHRNB1, TYW3, RPN2, ERI2, ATP2B1, ARL5C, MIS12, PRKCD, DCUN1D1, PSMD1, H4C12, MACO1, TPD52L1, NUBP2, HBB, H2BC15, CIAPIN1, NPBWR2, CBX4, PHF21A, TNIK, TIA1, CLEC2L, SLC20A1, PRR29, MEIS3, HCAR1, RWDD2B, TFEC, LYG1, DUSP7, PRMT7, TTYH3, LMBRD2, RBM4, BCL10, DCAKD, MRRF, ZNF780A, FCRL1, LSM4, METRN, MRPL42, LRCH2, OR6C76, DHRSX, TICAM1, PDZD2, PNMA6F, NUP205, PGPEP1, RGS10, ACTC1, SLC25A15, AP4M1, TRAPPC2L, JPT2, PRKAG2, CAVIN3, RP9, TMF1, SERHL2, LPCAT3, FAM47C, VCX2, CD34, ITGA5, HS6ST1, RPL39L, PSME2, VDAC2, GADD45B, TDRD15, TPCN1, RBM43, IL1RAPL2, PTTG1, FAM222A, ZNF879, ANP32B, CAPN5, FIS1, ANGPTL1, HIC1, NME1, COA6, CNOT4, ZNF563, ACSS2, DNAJC21, CYRIB, FCGR3A, RNF114, CTNNBIP1, TMEM37, DNAJA4, CLK1, LCOR, ITGA7, ACOT2, SMIM20, VPS18, BARX2, H3C15, MARK2, ANKMY2, CRK, ZNF333, AGBL5, PRDX6, DNAJB12, SAP18, PSMB3, OAZ1, RIMS4, MPL, RBM3, CSF3R, HAPSTR1, ACAP2, ABCG2, WSB2, APOA1, FAM90A14, TRMT10A, ZFAND4, MAN1A1, GNA14, APOC3, TM9SF2, SPDEF, CEP20, TGFBR1, TBC1D22A, PCDHGA12, CTSB, GTF3C3, HEATR3, SUMO2, PRPF3, MSL3, GAPT, NOSTRIN, HMOX1, GRB10, APC2, UBE3B, ALG8, GUCY1A1, PKD1L3, RNF112, ZNF256, RHOQ, ITPRIPL1, CFAP107, DDX20, DCTPP1, SCLY, DNAJC25-GNG10, HNRNPCL1, SHARPIN, PAXIP1, SEPTIN10, MRPL14, RFC1, MTOR, SLC4A11, POPDC1, SLC4A2, CETN1, SH3BP4, PDE7A, TMBIM1, WASHC3, GFAP, LRRC47, FOXL1, COQ9, PRKRIP1, FBXW4, SSH1, ING5, LIPH, TRIAP1, VPS54, CIAO1, FDX2, COX6C, SLC4A8, KRTAP5-10, ATG3, ITGA4, KAT5, TRAF3IP2, NUDT9, P2RX6, ARFGAP1, POLR2L, BOC, SLC7A8, GLYATL2, BANP, LHFPL5, SAT2, NASP, PCDH7, WDR24, PCDHAC1, IFT140, UXT, CNTN2, SF3B4, SCG5, MKX, PYCR3, KHDC1, FAM149A, MRPL50, FKBP14, METTL5, GLS, FADD, CEP350, MUC5B, SPNS1, SULT1A3, ISOC1, PSORS1C1, DYNC2LI1, ETNK2, OR4M1, RPP14, B3GAT3, SVEP1, TRPV4, ENKD1, ZMIZ2, LCORL, STK36, KIF26B, DCK, GRN, ZNF23, BIVM-ERCC5, LSM8, GPANK1, YJU2B, TMEM222, DRD5, COQ8B, RAPGEFL1, GADD45GIP1, LRRC74A, FNIP1, SLC39A3, ZNF548, NBDY, TRIP6, RAB22A, FARS2, SEPTIN9, EMC8, NCAPH2, E4F1, CNR2, BAG3, MIA3, ATRN, GLOD5, SSUH2, OR2I1, YIPF5, TARS1, SLC27A4, PEX16, ABCB7, GTF2H2C, SYT1, EPB41L4A, COMMD1, CBR1, GLCE, HERC4, BMAL2, DNAJC4, MED15, ADAT3, DDX60, MRPL12, DCTD, GIT1, SNAPC2, CDC123, NOTCH2NLC, TRAF5, TRAPPC6B, COQ7, EDC4, RIPOR2, UBE2D1, ITGAL, POLR1A, MIEN1, SH3BP1, NUDT4, BOLA2B, VPS51, UBN2, NSD1, RFLNB, GPX1, CLBA1, MAP3K13, ERCC6, EGLN2, ZNF878, IRF3, DNAH14, GMCL1, IRF2BP1, ARL3, GTPBP4, ATP6V0A2, KY, MYD88, ATP6AP1, LUC7L3, IFT38, ZNF516, MRPL10, CENPW, PGK1, EDNRA, SORBS2, RAB32, NEGR1, PHF1, POGK, PELP1, ACSL5, MRPL15, PTPRN2, ZNF530, MTLN, BCAR3, IAH1, NANOS1, FCGR3B, TMEM126B, LY75-CD302, CCDC142, PDPN, GGT1, CHTF8, ZNF236, MYNN, TNFRSF14, H1-5, VCX, FOXK1, ADGRG1, TNS3, KLHL34, RRM2, ING3, GTF2B, ZNF641, DGCR2, UXS1, FAM78B, SH2B1, GZMK, EVI5L, OR2L8, REEP4, ELOC, TMEM205, UGT2B11, DHPS, VCL, OR4D1, NPAT, H3C13, MRTFA, CCDC88C, CKAP4, DOCK5, FMOD, CARS2, H2AC17, SURF4, HIVEP2, VPS37A, ZNF423, H2AC11, ST6GALNAC5, MYRF, ABCC3, MAPKAP1, GM2A, PTGIR, MCEE, SLC48A1, SLC25A5, PNRC2, JAKMIP2, TAF11L7, TLNRD1, CC2D2B, ZNF90, SPATS2, H3C14, PROSER1, NDUFB11, MAP1A, CTHRC1, C2, WDR89, UBE2O, AKAP1, COG4, HAUS5, PHKG1, PRR5-ARHGAP8, P4HA3, MNAT1, IL1RN, PLK2, ALG9, MAPK1, SNX17, TFF3, IFRD1, PACSIN2, TLE2, MYCT1, C11orf71, CMTM7, PRDX3, FBRSL1, GRIPAP1, DUSP3, PSMD3, SDHC, TYRO3, CARMIL3, F8A2, LTF, TAX1BP3, PPP2R5D, BEND3, TMED4, SOST, NFU1, SNX6, COMTD1, IDH3B, AKAP11, PLVAP, TXNDC17, INPP5E, H3C12, FRG2C, ZNF486, TAF11L13, ANKRD33B, ANKRD50, FAM120C, MYO6, TMEM141, CNPY2, H2BC14, H2BC10, SPEF1, CDKN2A, POLE4, AMZ2, GIMAP6, MAGEL2, DGKE, REXO2, DNAH3, VASP, ASS1, MLF1, PDIK1L, BLVRB, MCM3, GOT2, ZRSR2, DNAL1, COL16A1, CRB1, ZCWPW1, PCDHA8, RPAP3, NBN, TUBG2, ISG20, CFAP97D2, CASP4, NCBP1, HENMT1, NAV2, ZNF490, NRP1, TRMT10C, ADRB2, COX6A1, EGFL6, NDUFB1, HDHD3, NCBP2, COL9A3, ALCAM, HIF1AN, SNAI3, PIM3, TMEM63B, MPI, SLC31A1, NCOA3, TALDO1, CD24, SC5D, MKS1, B4GALT2, CFAP410, TOPORS, CYP26B1, TNFSF13, ARPC5L, RGS3, HPGDS, LOXL2, NKPD1, NCAPG, KCNA1, ZNF714, SLC2A4RG, SLC25A17, CLEC3A, POMK, COTL1, SLC27A3, LURAP1L, DGKG, SMIM22, DHX34, APBA1, ATXN3, C6orf47, NR2F6, NEK7, ANGPTL7, CCP110, SLAMF7, TUBA1B, ENTPD7, UBE2V2, BAX, FOXP4, SIAH1, BRF2, PHYH, MST1R, CES2, NOL8, TMEM100, ERI3, NFE2L3, ZSCAN25, TAF2, AGR2, TMEM63A, NCOA5, PPP1R11, ELF4, PCDHB2, SLC18A3, CDK19, ALOX12B, ODF2L, FDFT1, PAG1, FBXO27, IFIH1, CCNY, GRPEL1, MIF, IYD, ZNF302, POLE, SSX2IP, ZNF503, IDS, ZNF83, CXCR4, MRTFB, DUSP11, GPRC5A, ZNF92, SSH2, PSMB9, HIBADH, MARVELD3, TXLNA, CALHM5, GSKIP, GOLGA6L2, UQCRC1, PALS1, PLAAT5, COG6, SLAIN1, LRRC75B, TOX4, RBM38, TPRKB, PJA1, CCL19, GRK6, CXCL13, LZTR1, EXOSC4, SLC13A5, SLC2A1, AKAP8L, PNO1, IPO4, PRMT6, MED29, UFC1, RALGDS, RAB21, ECD, CLEC2B, H4C9, SERPINH1, RC3H2, MPEG1, AGFG2, NDEL1, RBM17, CCDC50, CDK4, HCFC1, JOSD1, NOS3, DNAJC1, PCOLCE, AKTIP, NSFL1C, RXRB, ZNF691, C2orf69, MNMIP1, ACYP1, PIN4, MOCS3, PRKCA, BCL2L12, PDPR, YPEL2, RAB33B, MPLKIP, SCYL1, TBC1D31, H1-3, TRABD2B, CXCL1, ILRUN, BUB1B, PDP1, OXCT2, ITGBL1, H3C11, H2AC7, HTRA2, LSM1, MRPL30, PLS1, BAZ1B, INMT, PRKX, ZBTB34, MLST8, WWC1, MAN1C1, ABCF1, MND1, NAA16, URB1, PLPP5, TBX10, HSD3B7, GLB1L2, AHI1, HOXB2, NSD2, HSF2, ABHD14A-ACY1, PRKCG, MAGEB17, ABT1, SMIM33, CPTP, RNF130, CANT1, MED22, CEBPZOS, H2BC8, BLOC1S3, RIMKLA, PPP1R3F, RPF1, ABHD16A, PAPSS2, COPS8, AK3, NUP98, FEM1B, PPIP5K1, USO1, GOLGA4, DNAAF5, CCNL2, S100A7, SULT2B1, CNDP2, RNF145, ARK2C, TMEM223, ST7, EPCAM, QPRT, ATP6V0D1, SNX10, RIMBP3B, MARK4, NUP188, STAM, MSRB1, CASP7, ZKSCAN1, SPOCK2, SAMD8, THAP5, SEMA6A, DCPH1, BUD31, ADIPOR2, ZNF84, GBP3, MEGF8, PLXNC1, MDP1, TIGD1, GSE1, COG8, RPS28, TCHP, FGD5, PRPF4, DCAF1, SATL1, FYB1, SRGAP2B, KRTCAP2, MMS22L, NBAS, ALDOA, SLC45A4, GCNT4, CASD1, DRC3, LARP4, CHMP2B, MACROD2, SLC24A4, RAB13, MUCL1, TSPAN15, GOLGA6D, PAMR1, DLEU7, TESMIN, POLR2K, TIMM8B, POLR3F, PRAMEF6, FRAS1, MYO18A, IRF2BPL, ELK3, ONECUT2, PSMB7, CCR2, AKIRIN2, COPG1, DPF2, ACSL1, ADORA3, SIK2, NOS2, AK9, RXFP2, SMC4, TBCEL, TAMM41, UBE2QL1, SPATA24, VWA2, TYMP, LMO2, SEH1L, TMEM109, EPSTI1, TXNDC5, TMEM87B, CDC42SE1, TSTD1, VPS26A, CFL1, LRTOMT, ST3GAL5, PELI2, ACADL, SAT1, TRAM2, MRPS34, PDCL, ADPRHL1, UBE2I, CYB5R1, ARPC5, OR52E6, BHLHA9, ATP5MC2, RAB37, TIMP1, SNRPD3, FAM3A, DDX39A, ZNF831, HACD4, DNAH17, H2BC12L, PPIL4, RNF169, ACTR3C, PLEKHG4, PAX5, MSL1, ROR2, CTSS, GBA2, PWWP2A, STARD7, HDAC3, SMG7, ZNF580, HS6ST3, MTHFD2, PDHA1, RUFY3, FAM76A, ZNF665, KRT8, STYXL1, MAFG, FAM135B, VPS37C, CARHSP1, AP1S2, ETF1, ARPP19, IRS1, NSUN4, NSF, TTC9C, NDUFV2, ZNF593, IL10, ZC3H6, CILP2, TYROBP, NEIL1, CSK, GNPNAT1, FGF22, EXO5, KIAA0040, KLHL6, KDM7A, H3-4, MRGPRF, SMIM11, CACNA1H, PDE6B, RAP2A, UBAC2, VPS29, KRT19, ZNF12, ZSWIM5, TMPRSS9, ZNF829, ZNF222, SERPINE2, COX7A1, SNPH, DNAJC15, HLA-F, FHIP2A, TESK2, ADAT1, PLCH1, RPAIN, TIMM21, PPP1R9A, HSPD1, NDUFB7, TOP1MT, PXDN, ATP8B1, DDB2, RNF40, ZNF414, KCTD12, IFT122, GATAD2A, LCN2, NDRG4, FAM81A
Column: MCO2-4-e433-s002.xlsx-Sheet1-Unnamed_1
Caption: 27 microRNAs were upregulated in more than half (4 of 7) of T‐sEVs (Table **S2**)  Supporting Information  Click here for additional data file

Paper: PMC10694390 (part 1 of 3)
